Paper: PMC8236117 (part 5 of 5)
Gene lists read by software from the paper's tables and supplementary files (Rummagene). Names were converted to human gene symbols, whatever the organism studied; row order is not kept.

Column: CTM2-11-e462-s004.xlsx-Table_S7-Unnamed_7
Caption: DCs can also be subclustered (Figure S5 and Table **S7**)  Supporting Information  Click here for additional data file
Genes (1302): KPNA6, RDH11, SMIM30, FLOT2, LIMD2, TPR, CCR7, MRPL41, LAMP2, COX5A, SMIM7, CDK4, TRIR, RAB9A, LGALS2, PITHD1, EIF1, LSM5, NUP62, VTI1B, ELOB, MESD, ADM, RANGAP1, CTSZ, CLEC11A, SLC7A11, CDC123, EGLN3, CD82, NCEH1, NCBP2, AMD1, RAB5C, INSIG1, JAK1, VEGFA, EMC7, PTTG1, ZMAT3, AKR1A1, FGL2, PAPSS1, LAMTOR1, SNRPD1, PLEKHA5, AP1G2, NCK2, SLC39A1, BIRC3, NCAPD2, FPR1, NUP50, ANP32B, MRPL18, N4BP2L1, TALDO1, ARL6IP1, YPEL5, FH, DHFR, CSTB, PEBP1, FCGR2B, LITAF, SMAP2, MTSS1, KHSRP, RAN, SEC62, LY75, EVI2B, RPA1, COMMD6, SET, CARHSP1, SLC39A8, VPS28, RBBP7, MRPL51, BCL2A1, SLC22A23, NPTN, LSP1, PSAP, RPN2, LRP1, PPP4C, MPC1, HSPH1, C1QA, RPL27, H2AZ1, RBX1, RILPL2, IL7R, COX6B1, PSEN2, RPL10A, MYO9A, CDK17, SDHA, RPL3, BRD2, ATP5MF, STAB1, CD99, EPOP, ANKH, PLP2, HNRNPA3, SLC11A1, CTSB, MMD, ATPAF1, SLC37A2, MLEC, LYPD3, N4BP1, NAV1, PTPN1, RPS25, FAM111A, HLA-F, RPLP2, G3BP2, CDK12, GGH, CENPF, MT2A, ANXA6, TFRC, MSN, JPT1, SYNGR2, ITGB3BP, AGPS, PLK4, PARP9, CAPZA1, SELENOS, DCAF6, TNF, ZC3H13, TPX2, TMBIM6, GMNN, SNRPB, DERL1, CENPH, EPB41L2, RPL34, SAMM50, MCL1, CCDC18, SSRP1, POGLUT3, TRMT6, DBNL, UPF2, HMOX1, BMP2K, COX7B, ENOPH1, GNS, HINT1, TTYH3, HNRNPAB, SDHB, PPM1G, MSR1, ARHGDIB, PSMB8, CERS6, NTAN1, WDFY4, TCF19, ATL2, PRIM1, NDUFA1, SRGN, LSM3, ATP6V0E1, CREG1, RPS7, GSTO1, SLIRP, CST3, HSPD1, RPL12, RBBP4, LST1, OAS2, GTF3C6, ERH, NFKB1, GNG7, PGAM1, TPST2, GYPC, SPIB, STK17B, G3BP1, TRAFD1, RFC2, PITPNC1, ZNFX1, RPL4, C1orf54, SLC2A3, RPL19, RPL10, ABCB10, DTL, BAG1, DUSP5, RACK1, LY96, TCEAL9, SHCBP1, RPL23, MYL6, ABHD12, DNPH1, LIG1, ADORA3, FSCN1, COX6C, TMEM50B, CENPU, RDX, FNBP1, FN3KRP, IFI16, KSR1, CCR1, SPP1, DAB2, TMEM120A, CAPN1, SSB, TMEM208, TMEM109, TXN, RPL15, CENPK, YBX1, TXNDC17, PLSCR1, DCTPP1, CD200, SUMO1, FTH1, LPL, CTDSPL2, ADAMDEC1, COX8A, AKNA, C3AR1, TUBB6, MINK1, CALM3, WSB1, RPL8, PSMA3, SNW1, MKI67, CD1C, SDS, PLOD3, EREG, CAMK1, GLUL, ERG28, PICALM, SIGLEC1, GLO1, GINS4, XPO6, EPSTI1, POLD3, HACD3, JMJD1C, DARS2, RPL22, ACTB, VOPP1, TUBA1C, SNX20, CWC15, DYNLRB1, PSMD2, LSM2, PPA1, SYNPO, HEXA, FOSB, CLEC5A, IL18, INPP5D, DCAF12, LNPEP, CLEC4A, FGR, CCNB2, NAA50, CCL4, ST3GAL1, ALDOA, SPATS2L, PTGIR, LGALS3BP, TSPAN33, CFL1, PAN3, TLR2, CD2AP, TK1, PPM1K, APOC1, PRPF19, KIFC1, ITGAX, SMC3, UBP1, PPIH, APH1A, VAT1, MCM7, AKR7A2, MAP4, EIF3H, CCNG2, MCM2, PTGES3, JUNB, MRC1, MAFB, PTPRC, MALT1, TMPO, RPS21, UBXN7, RFX5, LAMP1, CSF2RB, ZNF292, CCL17, LIPA, DRAM1, CHMP1B, TMEM268, CALM2, GBP1, SPN, NUDT21, DUS1L, LTB, SPG21, TMEM176B, PAICS, CD164, NARS1, MCM5, EIF2AK2, LDHB, MED13, SERP1, TBCA, OPN3, GSN, SYAP1, SNX4, DENND1B, SERBP1, RPS17, CDC25B, UQCRH, SNRPG, HLA-DRA, RUBCN, DNAJC1, B2M, HTATSF1, PSMA5, C1QC, ZC3HAV1, NSFL1C, MTMR4, HMGN3, GPNMB, RNASEH2A, ATP5PD, CLEC9A, TPT1, C1QB, ETV6, IDH2, SUCLG1, GNB4, RPL37, MRPS34, RAC1, TM7SF3, MIS18A, NAGA, BID, RNASE2, RNASE6, RPL7A, SLC31A1, POMP, GLDN, RBBP8, SCPEP1, ME2, FAU, NABP1, RFC1, POLR3K, IRF8, BIRC5, BST2, CEP55, ABCA1, ANXA5, USF2, AUTS2, ATP5F1E, FLT3, BCL6, MEA1, CXCR3, NDUFC1, HLA-DOB, SMC2, DNAJC8, NUSAP1, BUB1, CCL4L2, HDGF, PPIA, VAMP8, NCAPG2, FANCI, SATB1, GPR157, LHFPL2, ETV3, MRPS15, PPIG, RPL27A, CCL22, NXT2, LMNB1, LAPTM5, HTRA1, CTSD, TTYH2, COQ2, FABP5, RPS8, ATL3, TVP23A, WDR48, LILRB4, RPS27, CHMP1A, MARCKSL1, ETS1, IFI27L2, RAB8B, RPS13, ATP6V1B2, PSMB3, DDX5, SNRPD3, ALYREF, RPL5, ST8SIA4, SNRPC, POLR2K, EIF5A, DIAPH3, LAIR1, PSMB9, IL15, SLC29A1, NACA, ARHGAP10, BEX3, TUBA1B, ATP5PF, SAMSN1, RPL29, DEK, NUAK2, H4C3, ZMIZ2, BASP1, RPL24, FCER1G, ADAP2, PPP1R12A, NUPR1, OGT, SSR3, NRP1, S1PR1, ATP6AP2, UBE2C, NDUFA6, ATP11C, REEP5, POLE3, CKAP5, TMEM147, MAGEF1, SNX5, MTHFD1, GMFG, BOD1L1, LMO2, TRABD2A, HMGN1, STIM2, ACAT1, HMGN2, TSC22D1, MYCL, GLRX, FCGR2A, IRAK2, HLA-DMB, DEGS1, MOB1B, TRAF5, PMF1, CTSL, DAPP1, SLC7A7, MAD2L1, GSTP1, RNF220, TMEM107, CNN2, PPIE, BMAL2, MCM6, PLA2G7, TAP1, YWHAH, FMNL2, FBXL3, PNKD, ADA2, CEP350, SEMA7A, NCAPH, RNPEP, CDCA8, MRPL34, RPL13A, FLNA, CHCHD1, SLC43A3, HLA-B, SPCS3, MAP4K4, NDUFB3, AP1B1, SAE1, CEBPG, HBEGF, SOD1, PLAAT3, HNRNPD, DNAJB11, MGLL, SIRAL2, TSPAN13, RPS29, P2RY8, IDH1, CX3CR1, NDUFB1, ATP5F1A, GMPS, DCTN2, RNPS1, PCBD1, HAVCR2, LUC7L2, GALM, PIM2, TMEM106C, SEC61B, DRAP1, MRPL14, RPS11, PDIA3, RRM2, RTN3, SRP9, HEXB, ACHE, NPC2, HAX1, SMC6, DCK, FADS1, TACC3, ALOX5AP, RFTN1, ICAM3, NCOA7, H6PD, KIF11, CACYBP, CD81, SERPINB6, ATP6AP1, LAMTOR5, SEPTIN6, CLTA, PLAUR, NDUFB9, ILF2, RAB5B, LAD1, ITM2C, ARF3, LMAN2, MARCKS, PMP22, ANXA4, TOP2A, VASP, CKS1B, GNAI2, PSMD14, EI24, DAZAP1, CDKN1A, MED13L, ATRAID, NCSTN, FCGR2C, KPNB1, ATP5MC3, CCDC82, ARHGEF10L, PLXDC2, RPS27L, SMC4, NUP37, TBC1D4, RASSF4, ELOVL5, PRDX1, COX20, NUCB1, SPINT1, SINHCAF, TRAPPC4, CPNE3, NET1, TGFBI, DBI, FUNDC2, RPL11, COTL1, BANF1, ACTG1, IL10RB, SDHD, NEK6, CD1E, ARID5B, HLA-DRB1, SHTN1, PSMC2, FEN1, NDUFS6, IL1B, NAMPT, NUDT1, TMEM131L, RPL21, NCAPG, SVIP, VIM, SLC2A1, CD74, ERP44, SPTSSA, TUBB, ATP6V0B, ERP29, GABARAPL2, PKM, ID3, ZFP36, NUCB2, TOMM34, NDUFB2, HAMP, RMDN3, HNMT, APOE, RRAGD, PRDM1, RPL32, RUBCNL, ABCC5, ARMC1, ZNF451, MPP1, ST3GAL5, PRC1, CDK2, LGALS3, CDCA7L, WDR70, RHOF, UNG, TSPO, SLAMF7, NAA20, GNPTG, C1orf162, CHD1, MCTS1, CDCA5, ZCRB1, PPIB, JAML, SLC35B1, CD84, TMEM50A, OLFML3, HSPB1, PFN1, CTSA, ZDHHC7, HSD17B4, NUTF2, CLIC2, UNC5B, TMX4, DIPK2A, CFLAR, WDR76, LUC7L, CXXC5, PARP1, EXOSC9, ZC3H7A, FCGR3A, MX1, CDK6, MRPS21, KDELR2, GUSB, PLAU, RPA3, CBX3, MND1, HLA-DMA, NECAP2, SCARB2, IFI44L, GBP4, BUB1B, RPS16, SMIM14, COPG1, PEPD, SF3A3, CALU, CEP152, IL13RA1, GPX1, RNASE1, CCT4, MBD4, NDUFAB1, ANLN, DST, SUPT16H, SLC1A3, TXNDC12, EIF2S2, CCT2, HNRNPA2B1, TIMP2, SLC39A7, ARF1, ATP5MK, SSH1, CTSC, TIMM21, UHMK1, RPS23, PCLAF, JUN, IL10RA, ATAD5, ETS2, ZFAND5, NRM, SCCPDH, ZWINT, FRG1, TXN2, PRDM2, BTF3, RNASEH2B, OAS3, CLNK, LCP1, NRP2, REPIN1, DYNLL1, SHISA5, LYZ, ARPC5, HELLS, LSM4, RPA2, XRCC5, SLC41A2, SRSF7, NME4, ZNF331, DGKA, SRPRB, KIF2A, NUMA1, SUMO2, LRPAP1, TNFAIP2, CD59, FCHSD2, MREG, TLE5, CD276, UCP2, SMC1A, MANF, RAD51AP1, WHAMM, CDKN2D, IDH3A, DNASE2, GANAB, LRRC61, MYDGF, RPL6, IGSF6, KBTBD8, GPR183, SQOR, CISD2, SNX6, EZH1, FTL, PSMC3, GSTM4, GINS2, ADAM9, MERTK, SLC38A6, SUCLG2, RBL1, RPS24, CPM, RPN1, CYRIB, BCAP31, NUCKS1, BLVRA, MCM3, HLA-DPB1, CEBPD, HNRNPDL, GLMP, GAL3ST4, CCSER1, HMCES, ERO1A, CD180, AREG, DPY30, RFC4, SEC22B, MPC2, CCL3L3, ANTXR2, TMEM14B, TMSB4X, CBX1, BARD1, IDO2, HLA-DQB1, AP2A2, PRR11, PKMYT1, CAP1, KLF4, CDC42, ACO2, LGMN, PLTP, SERPING1, COXFA4, CD14, CHEK1, SLCO5A1, TMEM176A, RAB13, STAT1, IL1R1, KDM2B, SAMD8, RPL31, HNRNPUL2, VEGFB, NPL, POLR2L, NR4A2, RSRC1, NUCLEOLIN, MPV17L2, CD55, TREM2, FN1, AP2S1, PCMT1, PRDX3, IL1RN, HTATIP2, BAG3, SLC6A6, MRM2, TYROBP, CDKN2C, RIPOR2, ARID4A, AKAP17A, GPX4, RPS5, SLC46A3, FAM117B, UBE2L6, CKS2, SDF2L1, ETFB, APOBEC3G, COX7A2, GM2A, CDK1, MS4A6A, GRB2, COPRS, PLD3, APLP2, CD72, TLR10, TRAF1, RPS2, CADM1, CCT5, CCDC34, AIF1, FOSL2, RAF1, ITGB1, YY1, MRPL37, ID2, TBCB, SPRED2, TRADD, NDUFA5, JADE3, SMS, MCM4, NSD2, PLOD1, MRPS6, PSMD7, BCL9L, LAMP3, SNRPB2, RPS27A, BTBD6, GIMAP4, CYP27A1, CD226, PMVK, BAZ1B, RB1, HSPA1B, PFDN5, H2AZ2, AKAP13, RFC3, BANK1, ATP5F1C, ANP32E, TMEM273, RPS14, DUT, UBE2I, TP53BP2, EBNA1BP2, NUB1, MCM8, SRD5A3, HLA-DQA1, SDC2, ENOSF1, SNRPF, NAGK, CSF2RA, TRAPPC1, CREM, ITGB7, AOC1, TNFSF4, RPL23A, IL4R, ANXA7, NDUFS5, OAT, EEF1A1, SLC35E3, ATP5IF1, NDUFS2, SNRNP25, CD63, COPE, FBRSL1, RGS2, TIMM10, ACTL6A, ASF1B, RAB30, IFI6, DPP3, S100A6, RPL26, PELI1, AP3S1, RBM5, LY6E, IL6ST, MOSPD2, CALR, ASAH1, MOCS2, MFSD1, PSMA4, DSG2, PDLIM1, PPDPF, RPS9, APBB1IP, ARPC4, FBP1, DDX17, RPS4X, TCF25, CHAF1A, PRPS1, IFITM2, PPP1R7, SPDL1, PDIA6, IDO1, TPM4, GADD45G, RANBP1, NCCRP1, RHOB, GGCT, CYFIP1, POGLUT1, ANXA2, ENO1, BTG1, AK2, IST1, USP12, STMN1, MMP14, PHF19, ARAP2, HCLS1, RAB31, WDR33, GLOD4, SOAT1, TMEM59, RPL9, ARHGDIA, BMAL1, DKC1, MGST3, C5AR1, GCSAM, KIF20B, RPS3A, FCGR1A, RAD21, TMCC3, RPL38, DNMT1, TGIF2, HSP90AA1, RPS12, CMTM3, ALDH2, SPAG5, SLCO2B1, ACTN4, TMEM97, KLF7, CYBB, MORC3, TAGLN2, UBE2L3, ATP6V1C1, HAT1, S100A4, SIRPA, RPLP1, SLC37A4, RPL39, CD86, GADD45A, FCER1A, AOAH, BRD1, TTBK2, CIITA, CYB5R3, NASP, MLH1, GRK3, HMGB3, GOLGA7, FNDC3B, LRRK1, SNX3, HSBP1, RPS15A, MED4, NDUFS3, PSMG3, SELPLG, RNF130, BTG3, KDM6B, GRSF1, HCFC1R1, RPL35A, TIMELESS, RPL30, ZMAT2, S100A11, PTGES2, PTMA, TMEM258, GLRX5, CLEC10A, MSI2, AKR1B1, YWHAE, RAB1A, SF3B6, CENPE, DAD1, GPR34, DPP8, CAPG, TPD52L2, MMP25, IRF4, PLIN2, NOP10, HSP90B1, RPS3, NR4A3, TMX1, HLA-DPA1, COPB2, RPS6, CYRIA, COLGALT1, TMBIM1, HSD17B11, CXCR4, LGALS1, NFYB, CDT1, UQCRQ, SRSF11, ATP6V1F, TSPAN3, G6PC3, HNRNPR, CD274, DUSP4, ZEB1, CHCHD2, NDUFB4, ISCU, PSMC1, MDH1, KLF13, CAPZB, QPRT, PCNA, IL32, RCN1, PSMB2, ATF7IP, NT5DC2, RRM1, EBI3, TYMS, IL1R2, UQCRC1, ATP6V0D1, TRIM14, B3GNT5, VSIG4, BIK, HPGDS, SERF2, MS4A4A, REPS2, CORO1C, NOPCHAP1, UBE2Z, P4HB, GRN, TMEM39A, A2M, OLR1, ZFP36L2, RAB8A, EZH2, ACP5, TMEM154, WSB2, CCL3, MYO1G, NFE2L1, HMGB2, ATRX, SIVA1, GPN1, ALDH1A1, GID8, BIRC6, CLSPN, SCD, GNPDA1, GPI, TMSB10, NAP1L1, FOXM1, TMED9, ARL6IP5, SCFD1, PA2G4, PTPRE, KDELR1, FAM111B, ATPAF2, BTN2A2, ROMO1, MRPL27, TFEC, RER1, ATAD2, HMGB1, STAT3, DNAJC9, MELK, ARHGAP22, CD9, FAM107B, BRI3, ABRACL, PPT1, POP4, ADAM12, CIAO2A

Column: CTM2-11-e462-s001.xlsx-TNK_biomarkers-Table_S4_The_differentially_expressed_genes_between_the_T_NK_subclusters
Caption: 1, which were further annotated as six subpopulations (Figures 4A, 4B, S3A–S3D, and Table **S4**)  Supporting Information  Click here for additional data file
Genes (415): PFN1, DGKA, CREBRF, RBPJ, ARPC1B, PPP1R15A, ETS1, GMFG, PIM2, SUMO2, DUSP4, CD69, YBX1, WIPF1, RPS4X, FCER1G, BCL2L11, GZMK, STMN1, CCND2, CD96, MYH9, EZR, CD247, MBP, ACTR2, FAM107B, PLEK, FAM177A1, MACF1, RPL21, SMARCA2, RESF1, CD3G, GZMH, MOB1A, LYST, ARHGDIB, RPL18, LCP1, REL, SOD1, KLRD1, SEC11A, RORA, PSAP, SAMSN1, PBXIP1, PABPC1, MARCKSL1, CREM, RPL36, ITGA2B, SMCHD1, ITK, NOP58, FCGR3A, EMB, SEPTIN7, TGOLN2, RAC2, TLN1, CTSC, H2AZ1, DAZAP2, UCP2, ZFAND5, ACTN4, TCP1, HSP90AB1, ELL2, CMIP, IFI16, HCST, ARPC2, BAG3, IKZF3, SFPQ, PHLDA1, FGFBP2, ATP1B3, RYBP, JOSD1, ZC3HAV1, SLA, HSPE1, NOP56, TMEM123, RHOH, IFNG, CD52, ITM2A, RPL10, RPS5, PIP4K2A, NR3C1, CARD16, GLCCI1, ARL4C, RPL3, CFLAR, KLRB1, CANX, SMAP2, ADGRE5, CAPZB, RPL7, HSPB1, PPIA, LIMS1, RPL34, TPM3, IL2RG, MRFAP1, OAT, IL6ST, RPL5, ACTG1, STK17B, FCMR, IVNS1ABP, FOXP1, WNK1, SPOCK2, PIK3IP1, ITGB1, PARP8, RHOB, GZMA, RPL19, HMGB2, FKBP5, UBC, CD3D, LMNA, HBP1, ARAP2, B2M, CAST, RPS12, YWHAZ, CXCL13, LDHA, LTB, LDHB, ARL6IP5, IL2RA, IKZF2, PGK1, RPL39, TCF7, ACTR3, RPS27A, ANXA11, RPLP2, KLF2, FTH1, GADD45A, GBP5, HNRNPA2B1, JAK1, UHMK1, ARHGAP9, TUBA4A, YWHAQ, CD4, FOXP3, CAP1, PRF1, NACA, APMAP, SPTAN1, NUCLEOLIN, CTLA4, RPL29, RAB27A, NIBAN1, RPL35A, RPL30, MT2A, SET, RPL38, NAMPT, ANXA5, SRGN, PSME1, GAPDH, RPL10A, ISCU, RPS20, ARIH1, EEF1B2, RAC1, NKG7, NASP, IQGAP1, RPS14, IL32, SYNE1, STAT3, RPL12, RPS21, TAB2, CCL5, ITGB2, EP300, PRNP, HNRNPAB, MAF, CTSB, LRRFIP1, HSPA9, RGS11, S100A4, SUN2, MSN, SH3BGRL3, GZMB, CD74, RPS28, POLR2A, HSPH1, PIK3R1, RANBP2, PTP4A2, ANXA1, JUNB, RUNX3, FOXO1, PTP4A1, TMBIM6, PGAM1, SYNE2, HNRNPK, CD82, GPR183, FOS, CDC42SE1, CST7, ALOX5AP, CIRBP, IPCEF1, HSP90AA1, PDE4D, PMAIP1, ID2, MAF1, PDE4B, CHD4, TSC22D3, MCL1, PTMA, ARID5B, RPS3A, TAGLN2, H2AZ2, SKI, TXNIP, NAP1L1, AREG, SKIL, RPL24, TENT5C, DUSP2, PNRC2, LAPTM5, CCL4, RPLP1, RPS9, MAN1A2, NCOR2, EFHD2, RNF19A, LEPROTL1, CRTAM, SRSF2, EIF3E, NFKBIZ, RPSA, RGS1, H3-3A, CYTIP, PTGER4, CLEC2D, SELENOK, RPS23, RPS8, PTPN13, IFITM2, CACYBP, RPS6, RPL32, RPLP0, RPL9, ENO1, DEK, CLEC2B, RPL35, GABARAPL1, BZW1, OAZ1, COTL1, MKNK2, TNFAIP3, TPT1, GNG2, MYADM, TFRC, RPL22, TPI1, RPL8, CALM1, GBP2, ACTB, HSPD1, PKM, RPL11, KDM6B, FOSL2, RPL27, SRSF7, UBE2S, PPP1R18, ATP2A2, HSP90B1, RPS19, SLFN5, PAK2, RPS13, ZBTB38, SLC2A3, PAG1, SAMHD1, DNAJB1, ITGAL, RHBDD2, TIGIT, RPL18A, RPS16, PLEKHA2, SOCS3, RPL13, ICA1, ARF4, YPEL5, JUN, HSPA1B, SKP1, CMC1, BHLHE40, TSPYL2, TBC1D4, JMY, HSPA1A, PELI1, CD63, PRDM1, RPS29, BIRC3, TYROBP, CR2, CD8A, HNRNPA3, IL7R, TPR, HNRNPD, RPL31, PRDM11, RPL4, PRKAR1A, MYL6, ARPC3, GNLY, ICOS, IRS2, SAT1, EEF1A1, TNFRSF1B, YWHAE, SLC1A5, SNX9, IRF2BP2, RPL37, FYB1, CD99, TPP1, B4GALT1, TRMT112, RPS17, ZC3H7A, YWHAB, DUSP16, CD2, PNP, KLF6, PARK7, SLC7A5, SYTL3, APOBEC3C, APOBEC3G, RPS18, IDS, PDIA3, CD55, SQSTM1, LITAF, RGS2, AMD1, IL2RB, DHRS7, RPS2, UGP2, VIM, PTPN22, RPS25

Column: CTM2-11-e462-s001.xlsx-TNK_biomarkers-Unnamed_7
Caption: 1, which were further annotated as six subpopulations (Figures 4A, 4B, S3A–S3D, and Table **S4**)  Supporting Information  Click here for additional data file
Genes (408): MYL6, TPR, HSP90AB1, PDE4B, RPL29, RPL11, PARP8, GZMB, CD63, TCP1, NAMPT, HSP90B1, ISCU, ARF4, RPL18A, CD247, KLF6, NCOR2, TMBIM6, WNK1, JMY, PPP1R18, SLA, SAMSN1, SRSF2, PSME1, FCMR, ATP1B3, SYNE1, CTSC, PPIA, SYNE2, CD96, VIM, RPS13, MYH9, TGOLN2, CYTIP, CALM1, BHLHE40, IL2RA, MRFAP1, JUN, HSPA1A, RPL13, RHOH, SAT1, BIRC3, AMD1, TNFAIP3, HNRNPA3, HSPD1, NIBAN1, GMFG, IRF2BP2, RPS27A, SOCS3, SAMHD1, PTPN22, RPLP2, BCL2L11, TLN1, ZC3HAV1, CCL5, CLEC2B, MSN, CARD16, STMN1, RPL8, PRF1, RPL5, MAN1A2, TPM3, YWHAB, TSPYL2, NOP58, ELL2, SPOCK2, PPP1R15A, RPS16, ZBTB38, CLEC2D, ITGAL, CAST, RPSA, RANBP2, SFPQ, PGK1, STK17B, ADGRE5, SQSTM1, RHBDD2, HNRNPAB, PLEKHA2, RPS18, COTL1, DGKA, PTP4A2, PLEK, ZFAND5, SMCHD1, RPL24, FOSL2, SKIL, MAF, RPS9, IL2RB, PHLDA1, IDS, B4GALT1, BAG3, HMGB2, HBP1, SH3BGRL3, TUBA4A, HNRNPD, RPL18, NKG7, ITGB1, HSPB1, RPS2, RPLP0, MARCKSL1, UBC, B2M, CDC42SE1, NOP56, RPL4, RPS25, SLFN5, CFLAR, LDHA, IL2RG, SYTL3, TENT5C, APMAP, CD99, DUSP2, ETS1, HSPA9, RPL34, RPL30, DEK, ARAP2, PIM2, ARHGAP9, CACYBP, FYB1, FOXP3, EMB, ACTR2, RPS23, ACTG1, PABPC1, YWHAE, TMEM123, PRDM1, GAPDH, ARPC1B, RPL10, CD3D, RPL35A, RPS20, HNRNPA2B1, TSC22D3, GNG2, TBC1D4, CD52, POLR2A, SRSF7, NACA, EFHD2, IKZF2, YBX1, IKZF3, ITM2A, RPS14, GPR183, GABARAPL1, EEF1A1, PTMA, WIPF1, H2AZ2, OAZ1, YWHAZ, FGFBP2, CST7, ARPC3, CD3G, CD2, ICA1, OAT, RPL39, PDIA3, GZMH, CTLA4, DHRS7, FCGR3A, FTH1, IQGAP1, SEC11A, ARHGDIB, NUCLEOLIN, RAC1, JUNB, TFRC, CMC1, ZC3H7A, CAPZB, LTB, ACTR3, GZMA, PMAIP1, RPLP1, KLRD1, ANXA5, CD8A, LEPROTL1, RPS5, ENO1, RPL21, DUSP4, S100A4, RPS12, RGS1, UCP2, SLC7A5, ARPC2, RPL27, PIP4K2A, LYST, PKM, RPS29, RHOB, MT2A, RPS4X, PFN1, IFI16, RESF1, ARID5B, IFITM2, IPCEF1, MYADM, PIK3IP1, ANXA1, RPL19, KDM6B, IL7R, RYBP, BZW1, RPL7, TAB2, SPTAN1, PTGER4, PAK2, SLC1A5, EZR, REL, LIMS1, RPL9, JAK1, H3-3A, PDE4D, NASP, TPI1, PELI1, FOS, TIGIT, SRGN, PRKAR1A, PNP, PARK7, TYROBP, CD82, GBP2, TPP1, FOXO1, CANX, SMARCA2, SMAP2, SUN2, HSPA1B, CTSB, RPS6, STAT3, IFNG, APOBEC3G, TRMT112, PGAM1, RPL32, NR3C1, LMNA, CCND2, NFKBIZ, GLCCI1, MBP, UBE2S, SEPTIN7, GNLY, PRNP, MKNK2, LCP1, ITGB2, YPEL5, SET, HNRNPK, ACTN4, H2AZ1, AREG, SELENOK, RPL36, RBPJ, SOD1, RPL38, RAB27A, JOSD1, RORA, RPS8, DNAJB1, MCL1, RGS2, KLRB1, RPS21, RPL12, CD69, PIK3R1, RPL3, HSPH1, LAPTM5, RPS17, CD55, CHD4, LDHB, ATP2A2, KLF2, RPL31, SUMO2, PTP4A1, ID2, IRS2, PBXIP1, IL6ST, RPS19, RPL10A, RPS28, ARL6IP5, APOBEC3C, RPL35, EEF1B2, DUSP16, CCL4, HSP90AA1, FKBP5, DAZAP2, TXNIP, SKP1, CD74, EIF3E, ACTB, GBP5, MACF1, PAG1, ALOX5AP, LRRFIP1, RPL37, GADD45A, SNX9, NAP1L1, CREBRF, TNFRSF1B, RNF19A, UGP2, CXCL13, SLC2A3, HSPE1, RPS3A, RPL22, ITK, TAGLN2, PSAP, TCF7, RUNX3, ARIH1, FCER1G, CIRBP, MOB1A, FAM177A1, CD4, SKI, IVNS1ABP, PNRC2, ICOS, CMIP, TPT1, HCST, CREM, FOXP1, YWHAQ, ARL4C, EP300, RAC2, IL32, GZMK, CAP1, LITAF, CRTAM, UHMK1, FAM107B
